Paper: PMC12551863 (part 2 of 2)
Source: Rummagene, which extracts columns of genes from supplementary tables. Genes are given as human symbols even where the study used another organism, and not in the table's order.

Column: ppat.1013615.s011.xlsx-Supplementary_Tab2-Unnamed_58
Genes (34): NOLC1, SERBP1, ACADL, DDX5, AASS, AGPS, SLC25A6, DLD, GLS, EEF2, HNRNPL, ACO2, FASN, ALDH18A1, SDHA, RPL35A, ECI2, NNT, GPT2, IDH3A, ECHS1, ALDH7A1, MYL6, PECR, CLTC, ATP5F1C, PCCB, PC, GATM, HSPA9, HSP90AA1, DECR1, OGDH, AK2

Column: ppat.1013615.s011.xlsx-Supplementary_Tab2-Unnamed_63
Genes (351): ACAT1, SDHA, CRAT, ACAD8, RPL35A, HSD17B10, LGALS3, ACOT9, H1-2, ALDH1A1, NHERF1, PCCA, BICD2, PCBP2, GALK1, EPRS1, HIBCH, ETHE1, DDX1, LMNB1, EIF3H, HADHB, PHB2, TST, NDUFV3, KDM4A, RPL34, ATP5F1A, MYO6, ATP5PO, HNRNPU, NADK2, VCP, NIPSNAP1, NOP14, ACACB, SRSF3, GSDMA, PECR, AHCY, SLC25A3, H1-3, SRSF1, PCK2, DYNC1I2, GLUD1, UBR4, RNH1, TUBA1A, PLEC, TRA2B, CLTC, ATP5PB, DLD, FUBP1, ACADSB, PRPF8, IVD, EEF2, MATR3, SDHAF2, GAPDH, ACSM2B, FDX1, SUGT1, MRPS26, UBA52, RPL27A, FUS, ACADS, ANXA1, ALDH18A1, RPL23A, ABAT, IDH1, VIL1, ANXA2, SPTBN1, JUP, EZR, APOB, SF3A1, FLNA, TKT, HNRNPH1, ETFA, MCCC2, RING1, RPL17, CCT3, TPR, G3BP1, RPA1, EPHX2, EIF2B2, GLS, HDAC6, RAB3D, ADGB, ACACA, EWSR1, PSPC1, PTBP1, FH, PABPC1, FAM120A, PPIA, KYAT3, DYNLL1, SLC25A13, RAB10, STOML2, MDH1, EHHADH, MCCC1, IARS1, SLC25A5, KPLCE, NDUFA5, LUC7L, COA3, RPS28, CALM3, DBNL, PNPT1, ACSF2, ETFB, AIFM1, ACO2, CAT, ALDH6A1, YWHAZ, FSCN1, ABCD3, HNRNPUL2, OGDH, RPLP0, COX4I1, LRPPRC, RPS3A, SART3, METAP1, ACADM, AK4, NME1, ALDH4A1, HNRNPF, PYCR2, EIF4B, C1QBP, AK2, HNRNPK, HNRNPL, IMMT, RPS10, OAT, RACK1, MAPK1, CPS1, NUCLEOLIN, KLC4, RPL6, ALDH3A2, RPS3, HSPB1, HADHA, HSD17B4, SND1, EIF4A1, MYH9, HNRNPA2B1, AHNAK2, OXCT1, TTC19, RAB39A, HSPD1, LSR, MYBBP1A, MYEF2, S100A4, ZC3H18, RPL30, SLC25A6, TRAP1, EPPK1, RPL4, SFN, NNT, MCAT, FASN, MAP4, COL4A1, TUBB4B, CLPP, PC, RPL3, TSLIG2, TPM3, PCCB, CPT2, PIDD1, HNRNPAB, IARS2, GARS1, ERH, YBX1, CTNNB1, DSG1, VDAC2, HSPA9, AGPS, PDHB, PYCR1, DECR1, GOT2, GNB1, IDH3A, ENO1, ALDH2, RTCB, PRDX3, TUBB2B, RPL36A, SHMT2, RANBP2, CHCHD3, HSPA8, TIMM44, NLE1, ECI2, HSPE1, ALDH7A1, MACROH2A1, SOD2, HOGA1, SUCLG2, SNX12, RPL18A, RALY, RBM3, PDHX, NDUFS1, MTHFD1, EEF1A1, CNBP, RPS11, DHX9, MDH2, HADH, CGNL1, RPS14, HNRNPM, DYNLL2, DDX5, RBM4, LDHD, ATP5F1B, GPD2, FRMD4A, HNRNPA3, NSUN5, RPS27A, LDHA, SRSF2, COX5B, RPS27L, RAB1A, DLAT, ALDH9A1, CS, DLST, RDX, TUBA1B, ENAH, PKM, ALDOB, MYL6, PRXL2A, MCU, RPL29, RPS4X, GATM, SNRNP70, SERBP1, RPL7A, SEC16A, PRDX1, RBMXL1, RAN, RPSA, SORD, GFM1, LAD1, XPO5, KPNB1, SDHB, IGF2BP3, NOP53, NONO, RPL13, ILF3, EEF1A2, GCLM, P4HB, RPS8, PPP1R21, PMPCA, IP6K3, GPT2, IDH2, CALR, SYNCRIP, CEP192, RTN3, PTCD3, MX2, LPP, TRIM28, SFPQ, TUFM, RPL37A, DDX39B, ACAA2, RPL7, SCARA5, MSN, DDX3X, AP1B1, NOLC1, ISG15, ATP5F1C, ECHS1, H1-0, S100A6, NAP1L4, AASS, ACADL, VAPB, ATP5IF1, HNRNPC, HSP90AA1, HSDL2, EIF3B, EIF4A3, LDHB, PDK3, THRAP3, GOT1, EIF5A2, EEF1B2, TUBB

Column: ppat.1013615.s011.xlsx-Supplementary_Tab2-Unnamed_69
Genes (141): RPS27A, THRAP3, DDX3X, SF3A1, RAB10, SRSF2, HNRNPM, RPL3, FAM120A, PABPC1, ENO1, HNRNPF, AHCY, MTHFD1, HNRNPA2B1, PLEC, SRSF3, RBM4, EIF4A3, RPS3A, RPL30, PRPF8, EIF4A1, DDX5, SFPQ, HNRNPK, ALDH1A1, ANXA1, RPL6, C1QBP, HNRNPU, RBM3, DDX39B, MAPK1, RPS3, MYH9, RNH1, FSCN1, RPL37A, XPO5, DHX9, RPL18A, PCCB, RPL17, RALY, EIF4B, HNRNPA3, RPL7, RPL4, IARS1, EZR, HNRNPH1, CLTC, NAP1L4, TPR, ATP5F1A, DDX1, IDH1, HSPD1, HNRNPL, RDX, RPL29, CNBP, VIL1, MYEF2, IGF2BP3, ERH, HNRNPUL2, ILF3, H1-2, EIF3B, GAPDH, GSDMA, NONO, RPL7A, PRDX3, PTBP1, HSPE1, SNRNP70, RTN3, MATR3, PKM, MAP4, HSPA9, SND1, RPS4X, MDH1, EPRS1, SLC25A5, TRIM28, CAT, RPS8, RPL27A, EEF1A1, RPS28, KPNB1, RPL13, FASN, EWSR1, JUP, FLNA, LGALS3, RAN, NLE1, FUS, RPA1, P4HB, CCT3, RPS10, PPIA, SERBP1, HNRNPC, TRA2B, GCLM, RPSA, YBX1, RPL23A, ANXA2, SYNCRIP, RPS11, SRSF1, RACK1, HNRNPAB, NHERF1, G3BP1, RPS14, VCP, RPLP0, TKT, FUBP1, RPL34, PCBP2, YWHAZ, NUCLEOLIN, RPL36A, PSPC1, RTCB, SART3, EEF2, HSPB1, PYCR2

Column: ppat.1013615.s012.xlsx-Supplementary_Tab3-Unnamed_63
Genes (419): SF3B3, NCLN, PHGDH, SERPINH1, TRIM28, FTSJ3, RPL36AL, BCAP31, EIF4G1, UMPS, ACAT1, DARS1, DDX23, P4HB, TMED10, RBBP4, GALK1, HNRNPK, RER1, FBL, CDC42, BOP1, SFXN3, HNRNPU, NOP58, RBM15, RPS25, HYOU1, MYL6, DNAJB11, SLC7A5, ATXN2L, SLC25A6, LARS1, HSPA5, MACROH2A1, ZNF326, NAT10, VDAC2, PABPC1, REEP5, ATP6V1H, ANXA8, OAT, RTRAF, RPS8, ABCF2, TAP2, CAND1, TIMM44, RPS11, SLC37A4, MDH1, EIF6, DDX27, RPL21, PHB2, MTHFD1L, TNPO1, TIMM50, VIM, SRPRA, NVL, TUBB4A, GPATCH4, HSPA8, PRPS1, PSMC6, RBMX, KDELR2, RAB7A, MT-CO2, PUS1, EZR, GTF2F1, RBM14, TUBB2A, ACP1, DDX46, SF3B1, GCLM, SSB, CTPS1, SRSF6, RPS27A, DDOST, SLC25A5, CNN3, NUCLEOLIN, FEN1, ZCCHC17, NME2, PSMA5, ABCC3, DHX9, RPS4X, ARL1, CHERP, DDX3X, RPS27, TAP1, RDX, PRPF6, FAF2, ELOVL1, PDIA3, MYBBP1A, RPS3A, SLC22A2, RPS3, MTCH2, NSUN2, PEBP1, SEC61A1, PSMD14, ANXA5, RPL29, HADHB, CALD1, MCM5, PRPF31, RPL3, RHOA, BAG2, MCMBP, NDUFA13, MCCC2, SYPL1, SAE1, COX6C, SYNCRIP, TSFM, RPL26, CAPRIN1, RPS29, KPNA2, EIF5, CLPTM1L, CLPB, CFL1, EIF3E, HSPD1, YWHAG, MCM2, RAB6A, WNK1, RAB11A, GPD1L, HNRNPA3, ALDH18A1, GNL3, MYH9, XPO5, SLC25A11, PICALM, ARF3, RUVBL1, SEC61B, RAB14, COPA, RPS27L, DDX39A, GLS, GART, CSNK2B, RPS19, SCFD1, NPEPPS, CCT2, EIF4G2, MCCC1, WDR12, HNRNPM, SLC3A2, HSP90B1, PRDX3, DPYSL2, PCBP2, SAFB, SRP9, EBNA1BP2, MAP2K1, HSPE1, GPI, OSGEP, RPL18, VDAC1, MEN1, BRIX1, RPL17, RPL6, DAD1, EIF3F, TUBA4A, VAPB, RPL34, TOMM70, CLTC, DNAJC10, RRP1B, IMMT, TFRC, TPM2, NAMPT, FDPS, RPL12, RPS5, ACACA, PSAP, MICOS13, PHB1, SMC3, RPL10, ATXN2, DHX30, H2AC20, RPL31, SLC25A1, SUPT16H, DDX18, ALDH9A1, TMEM33, MOV10, CPSF6, HSD17B10, RPL23A, HSD17B7, ATAD3A, FASN, RANGAP1, PPP2R1A, PHYH, RPS16, DDX5, CPVL, NUP93, RPS2, H1-2, AHSA1, RANBP2, STT3A, UBAP2L, ARCN1, RPL18A, RPS17, KTN1, ARF6, MTHFD1, TRMT10C, SOD1, CDK1, TCP1, DHCR7, RAB1A, RPS12, RTCB, CHORDC1, RPN2, IFITM1, RAN, UTP18, MDH2, VARS1, IDH3B, ATP5F1C, MCM7, RPL7, CSE1L, HSPA1B, YBX3, FARSA, GOT2, PDS5A, DHCR24, ACSL3, SNRPA1, PPP1CC, MARS1, PSMD10, PSME3, RPS26, SSR4, RPS9, MSN, TUBA1A, NOP2, TPI1, RPL8, LDHB, KPNB1, TUBB6, HUWE1, PRDX6, SURF4, PELO, CUL4B, TPM3, LRPPRC, RPN1, PSME1, RPS15A, TRIP13, FABP3, CLPTM1, YBX1, NCAPG, CCT6A, AHNAK, ABCD3, ATP1B1, RPL32, UQCRC2, GNB1, DCX, HSD17B12, FAM120A, NUP85, TUBG1, HELLS, TRAM1, SIGMAR1, ATP5F1B, TRAP1, LGALS9, HSD17B4, CCT8, ATXN10, TUBB3, NIFK, RPL10A, SEC63, RPL4, RAB2A, RPF2, HNRNPC, ESYT2, DNAJA2, CAD, SLC75A1, TARS2, SPTLC1, HADHA, TOR1AIP1, ATP2A2, SCML2, DEK, CALR, RUVBL2, DDX19A, ENO1, RPL27, IDH2, RPS28, IGF2BP3, ETF1, RPS20, GRWD1, TKT, NIPSNAP2, PDZK1, MSH2, NSRP1, COPG1, CCT4, PSMC1, COPB1, NIP7, RPL15, EIF5A2, RPL36, LRRC59, SRSF2, RPL28, VAPA, MATR3, FHL2, MCM4, ARF4, TARS1, AP1M1, TECR, PHF6, UQCRFS1, SLC16A1, PGK1, TUFM, RPL11, HACD3, RPS24, CERS2, PSMC4, PYCR2, LAMP1, PRXL2A, STAG2, MACROH2A2, CALM3, NOP56, CANX, NUMA1, ARF1, COXFA4, EDC3, GCN1, PSMB1, DBI, RPS6, PRKDC, DDX54, RPL7A, SLC35B2, C1QBP, HNRNPF, XPO1, LARS2, FUBP3, TOP2B, ZMPSTE24, KHDRBS1

Column: ppat.1013615.s013.xlsx-Supplementary_Tab4-Unnamed_1
Genes (666): RPL36A, HSD17B4, DDX23, DYNLL1, PRPF31, VIM, UQCRFS1, CPVL, LRRC59, MTHFD1L, ACSL3, MCM4, EPPK1, MCCC2, RPL28, EIF4G2, RPL7, RPL18, AHCY, PUS1, NME2, ISG15, KLC4, DHCR24, CGNL1, OGDH, TRAM1, FH, ETHE1, CAD, EHHADH, RPS2, RAB11A, GNL3, SSR4, CHORDC1, TUBB2A, PTBP1, COX4I1, IARS1, HNRNPUL2, ATXN10, RPS14, TRMT10C, CNBP, MAP4, CERS2, GRWD1, RDX, EIF4G1, TUBB4A, RPS27, NSUN2, SDHB, AIFM1, RPL35A, NIFK, NAP1L4, ALDH6A1, SRPRA, TPI1, PECR, MARS1, VIL1, KHDRBS1, NUP93, SHMT2, CAND1, TOR1AIP1, ACAA2, ZC3H18, ACADSB, PCK2, HSPE1, SRSF1, KTN1, HSPD1, IFITM1, HSD17B10, RPS12, ACAT1, TUBB6, ATXN2, DDX18, PTCD3, ANXA2, TUBB4B, ELOVL1, RRP1B, ALDH1A1, OAT, DNAJB11, RPN1, MYH9, TUBB, FDX1, H1-0, G3BP1, PDZK1, NIPSNAP2, RPL3, CFL1, PHF6, HOGA1, EEF1A2, CTNNB1, AP1B1, NME1, RPL4, MYEF2, PSAP, ENO1, GPATCH4, DPYSL2, ACADM, MSH2, LDHA, FEN1, ATP5IF1, RPS9, CUL4B, PRXL2A, SEC61A1, BOP1, RPS3A, RAB6A, HNRNPH1, KPNB1, PRPS1, METAP1, TOP2B, ALDH4A1, SNX12, LGALS9, DBNL, CLPTM1L, YWHAZ, CAT, CEP192, REEP5, RPS8, HSPA8, MCM2, SEC61B, HNRNPA2B1, BRIX1, GOT1, GART, RPF2, SPTLC1, EBNA1BP2, DSG1, DDX39A, LARS1, SFPQ, RAB3D, GTF2F1, RBM3, PSMC6, FUBP1, HNRNPC, SLC25A5, XPO1, RACK1, UBR4, DDX39B, SLC37A4, MYBBP1A, IVD, STOML2, TMED10, ATP6V1H, EIF5A2, LUC7L, SF3B3, ALDH3A2, NCAPG, C1QBP, PABPC1, EIF4A1, RPLP0, TSFM, TOMM70, HSD17B7, IDH3A, NDUFA5, DNAJC10, SART3, DDX3X, RPL27, CLTC, MX2, UQCRC2, CLPP, AHSA1, HNRNPF, SLC25A6, DYNC1I2, PPP2R1A, GNB1, TRA2B, CLPB, SEC63, HNRNPL, ACADL, MSN, FAM120A, YWHAG, PHYH, RUVBL2, UTP18, PNPT1, RPL18A, ATP5PO, DDX1, NOP2, RPL31, PKM, DDX54, RPS4X, TRIP13, RAB7A, EEF2, ATP5F1C, SOD1, MCM5, ACSF2, RPL12, PCCB, CCT3, HADHA, VDAC1, SLC25A11, RPS25, SRSF3, NUMA1, RPS6, RPL27A, PPP1R21, PCCA, RPS10, COL4A1, ENAH, HACD3, MCMBP, SRP9, MACROH2A1, ABCD3, CLPTM1, MAP2K1, THRAP3, HSPA9, ADGB, ALDH9A1, PHB2, PSMD14, PMPCA, LSR, NUCLEOLIN, HNRNPAB, ARF3, CDC42, HNRNPU, RPS20, EWSR1, DDX27, SORD, PDHB, NDUFV3, RPS29, APOB, NOP53, SLC75A1, SURF4, ARCN1, TUBA1B, SLC25A3, GFM1, IGF2BP3, RBM4, TUFM, SFN, DLST, NSRP1, BAG2, COPA, ATP5F1A, COXFA4, EEF1B2, ETFA, RPS5, IDH3B, TCP1, YBX1, RPL21, RPS26, ANXA5, RPL34, RPL6, DDX5, NOP58, SPTBN1, PRPF8, BICD2, EPRS1, HYOU1, MYL6, DAD1, IARS2, NDUFS1, P4HB, EIF2B2, GOT2, PICALM, RAB14, FDPS, PRDX1, NLE1, TUBA4A, FASN, MCM7, CCT8, RBM14, TPM2, SND1, HSP90B1, TMEM33, RPN2, RPS15A, EIF3E, HSPB1, RBMX, RBMXL1, ARL1, TRIM28, PYCR1, OSGEP, PHGDH, RTCB, TPR, SUPT16H, PRDX3, TTC19, PDHX, ILF3, RPL23A, RPA1, ACSM2B, PC, GPD1L, RAB39A, ALDH7A1, PIDD1, DARS1, NOLC1, HSDL2, FABP3, SLC7A5, RPL37A, CALD1, VDAC2, SFXN3, PRKDC, LAD1, HADH, COX6C, LARS2, HSPA5, EIF5, RANGAP1, RPL7A, DECR1, KDELR2, VAPA, RPL26, PYCR2, TFRC, EEF1A1, NVL, NSUN5, GPD2, RING1, SUGT1, SRSF6, FSCN1, ATP1B1, PSMB1, CRAT, RUVBL1, TUBA1A, SERBP1, RAN, CANX, MTCH2, NIPSNAP1, RNH1, ACACB, SDHAF2, ALDH2, SLC16A1, HNRNPK, RER1, SNRNP70, GCN1, TECR, PCBP2, TKT, MACROH2A2, SF3B1, EIF4A3, CHCHD3, ACP1, SCFD1, GLS, ACADS, COPB1, GPT2, SLC25A1, RAB10, TPM3, FUBP3, MCU, DHX30, YBX3, RPS27A, DEK, PDS5A, GAPDH, RPS3, PRPF6, ATAD3A, MOV10, EZR, PPP1CC, EDC3, TRAP1, TARS1, COA3, TAP1, FAF2, ACAD8, ABCF2, AGPS, XPO5, EIF3H, SOD2, ETF1, RTRAF, GATM, AP1M1, RPS28, NIP7, CCT6A, FLNA, FHL2, AHNAK2, ALDH18A1, ATXN2L, EIF3F, NOP56, TUBB2B, RPL15, CHERP, DLAT, PELO, PSMD10, SLC25A13, DHX9, RAB2A, EIF4B, RPS19, PPIA, CPS1, ZNF326, ARF6, TNPO1, RPL29, WNK1, MAPK1, CCT2, NAT10, MATR3, PSMC1, SLC35B2, RTN3, ACACA, MCAT, HSD17B12, DCX, HELLS, BCAP31, TST, SAE1, SLC22A2, SIGMAR1, MYO6, PSPC1, GALK1, PSME1, RPL10A, HNRNPA3, DDX19A, NHERF1, AHNAK, CSNK2B, CDK1, DBI, LGALS3, SERPINH1, VAPB, TSLIG2, RPL36, LPP, ALDOB, GPI, AK4, UMPS, RPL10, HSP90AA1, NNT, ERH, CS, H2AC20, LAMP1, TUBB3, TAP2, PSMA5, PSMC4, PLEC, FARSA, NONO, IDH2, LRPPRC, NPEPPS, HDAC6, RPS27L, ABCC3, RBBP4, DNAJA2, WDR12, EPHX2, KDM4A, GARS1, KPNA2, H1-2, RPS16, ATP5F1B, SYPL1, SMC3, UBAP2L, TUBG1, DLD, CNN3, IP6K3, PRDX6, DDOST, ETFB, DDX46, ECI2, ACO2, ARF4, RPL11, LDHB, VARS1, ZMPSTE24, AASS, IMMT, MRPS26, NUP85, RPS24, CPSF6, ZCCHC17, ATP5PB, NDUFA13, HIBCH, JUP, RPL8, ANXA1, S100A4, MTHFD1, RPL17, KPLCE, GCLM, SRSF2, UBA52, DHCR7, SCARA5, RPSA, GLUD1, SSB, MDH1, RPL36AL, RHOA, FRMD4A, SF3A1, LMNB1, EIF6, MDH2, ATP2A2, FTSJ3, ANXA8, TARS2, ESYT2, COX5B, COPG1, MCCC1, GSDMA, CALR, AK2, EIF3B, RANBP2, SDHA, PDK3, HADHB, PEBP1, ECHS1, SLC3A2, SEC16A, SAFB, RPL32, CTPS1, LDHD, NCLN, MICOS13, CCT4, ABAT, TIMM50, NADK2, FBL, PSME3, STAG2, PGK1, HNRNPM, ACOT9, RPL13, PHB1, CALM3, SCML2, FUS, RPS17, SYNCRIP, NAMPT, OXCT1, H1-3, IDH1, NOP14, SUCLG2, CPT2, CSE1L, RAB1A, MEN1, MT-CO2, RALY, RPL30, RBM15, KYAT3, DYNLL2, S100A6, TIMM44, CAPRIN1, SNRPA1, RPS11, STT3A, PDIA3, VCP, ARF1

Column: ppat.1013615.s014.xlsx-Supplementary_Tab5-Unnamed_38
Genes (281): RFX3, ABCF1, THAP4, KDM2B, PAGE4, PGGHG, CLIC5, CRY2, TCF25, LPAR1, NAA38, FAABTP, CREB5, GPC6, KAT2A, CLIC3, SLC22A5, MCM3AP, FOXJ1, USP28, PLEKHB2, ZFAND3, OBI1, POMGNT2, S100A11, FAM8A1, MIEF1, POLE4, CYP2S1, MYL6, ABTB1, RCOR2, MT-CO3, SLC11A2, PRDM10, RPIA, PKP3, ACAP1, CEP76, RAD9A, TMX4, NPRL3, SPC24, MAPRE3, QTGAL, ANKRD45, SSR3, NEK10, EEF1AKMT4, SLC9A8, HCLS1, CPB2, CYB5D2, CEP192, ADAMTS15, DNM1L, PODXL, HSPG2, SHPK, COL5A2, SLC5A5, TNRC6A, IPO5, PTGS1, MTARC1, SLC50A1, HNRNPH1, MINDY1, FBXO46, STK36, AP5S1, SAP30L, ESS2, OSTM1, HNRNPD, CPEB4, TM2D2, STIM2, DEGS1, ARL2, TMEM252, TTC33, CDYL2, STARD3, IFT38, TMEM263, ELF1, TMEM147, UNG, TDP2, TP53I3, SLC38A7, DHRSX, LYRM9, PAFAH1B3, TMCC1, BCL2, GABARAPL2, PDZRN3, GTF2H5, AMDHD2, SLC45A4, COXFA4L2, NRDE2, TK2, SLC31A2, GMPPA, ZMYM5, MED25, TMEM41A, TREX1, UBE2B, UXT, TNK2, PCGF2, PGAM5, CDC34, TOMM7, FZD1, FASTK, DNAJB5, NR2C2, NUDT8, MGAT4C, FAAP100, NUP42, CHMP1A, MCAM, FRA10AC1, SRXN1, XTBD1, PCYOX1L, RGS6, VAMP3, CFI, RNF5, PKNOX1, ARHGEF17, FOXO1, RASA4B, PDZD11, SDHAF1, STX18, CD82, KLHDC3, RASGRP3, YJU2, TEPSIN, NUBPL, RHBDL2, MFSD1, MICALL2, LNPK, SESN1, COX18, ADCK2, SAFB, DHPS, MTRES1, TNFAIP8, CHCHD1, ANTXR1, PITPNB, MOCS2, SH3RF1, USP36, OSBPL5, POLK, TM7SF3, RBMS2, DIPK1B, SOS2, COL4A1, TMEM50B, TMEM101, ADAR, KDM5D, LIN54, MEGF6, NEDD4L, TRIM47, PTPRF, GEMIN2, TYW3, FXYD2, KMT2B, FARP2, PSMD1, MAP1A, STARD4, CDKL5, HSD11B2, PRPF40A, MAP1LC3B, RASA3, FANCB, MIEN1, DOLPP1, PRNP, ATG14, ALAS1, LRRC8D, PRKAG2, COX10, CSF1, MAF1, BORCS7, LACC1, RUBCN, CD40, TMEM176B, RNASEH2A, DMAC2, DSN1, RANGRF, ELMOD2, ACAP3, ATF6, GAPDHS, ARGLU1, IFRD2, METAP2, SEMA4D, NDUFAF3, DIAPH3, GMEB2, INTS15, FN1, OCA2, ERCC6L, PLP2, PSD3, CLCN6, SRSF12, DNAJB13, EIF2B2, TYSND1, RSBN1L, TMEM176A, ACTR1A, ABCC10, BRI3BP, MT-ND3, PPP2R1B, CXXC5, RUFY3, HMGN4, USP12, UCK2, MTSS1, PDCD5, SESN2, AMFR, LOXL2, RHBDF1, KATNAL1, ZNF280C, ATP2C1, PTGR2, QPCTL, FLCN, GINS1, OSCP1, TMEM258, EFHD2, MDFIC, AIF1, ST3GAL6, ARSB, NGRN, MKNK2, CCDC174, FBXL4, FBXL6, PEMT, FZD2, L3MBTL2, SKAP2, GTF3C6, PDK1, JUN
